Paper: PMC11992032
Gene lists read by software from the paper's tables and supplementary files (Rummagene). Names were converted to human gene symbols, whatever the organism studied; row order is not kept.

Column: 41598_2025_90694_MOESM2_ESM.txt--Unnamed_0
Genes (110): CTSZ, ATP5MF, CTSB, TMCO1, AP3S1, SELENOW, ATP5ME, PIEZO1, UBL5, H2AJ, TMA7, COX6B1, HINT1, ATP6V1G1, MIEN1, PCBP1, CD151, CYTL1, CNIH4, JKAMP, ASAH1, NDUFB1, TMEM255B, MYL6B, TMEM267, NPC2, TSPAN4, CST3, COMMD6, S100A11, NINJ1, PLAC9, CTSA, COX8A, EPYC, NDUFA3, ATOX1, SKP1, MFGE8, MMP24OS, ATP6V0B, PTMS, PET100, MLLT11, COX6C, PNPLA2, SELENOH, ELOB, IFI27L2, ATP5F1E, COX7B, ITGAE, NDUFB2, SEC62, NOP10, ATP6V1F, NBDY, TMEM179B, CHCHD5, NDUFA1, PLP2, EMP3, TMEM50A, COX7A1, COX5B, OST4, NPDC1, COXFA4, COX20, TSPAN6, BLOC1S1, ATP5MJ, ATP5MK, HEBP2, NICOL1, SELENOS, CYB5A, ADAMTSL2, DYNLL1, COPS9, SOD1, COX7A2, LAG3, DNAJB9, TUSC3, TBXT, MGST3, TMEM258, C12orf57, ATP6V0E1, SLC39A4, LAPTM4A, CD58, ITM2B, SQSTM1, OCA2, COCH, PHLDA2, GALNT16, TMEM14A, NDUFB4, ANGPTL2, TIMM10, SEC61G, MTLN, CCDC107, POMP, PODNL1, EVI2A, TMEM59
